Gene lists read by software from the paper's tables and supplementary files (Rummagene). Names were converted to human gene symbols, whatever the organism studied; row order is not kept.

Genes (580): TDRD7, UNC45A, TNFSF13B, OGFRL1, KIF5C, TEAD1, CLIC5, TCF4, NDRG1, CBY1, CELA1, KLHDC2, EMB, KAT2A, CC2D1A, TMEM59, HERC5, RSAD2, SRGAP2, PRAG1, PSME2, ZNF248, TXNL4B, ETV6, SP140, CALD1, HEY2, ANK3, ZBTB37, RPS6KA5, RMND5A, TAP2, PRPSAP1, MXD4, SRRT, ATF4, LAP3, LRRK1, ART1, EDEM1, CYFIP1, APH1B, NUDT9, HERC6, NMI, NOTCH3, ZDHHC3, IL1RN, ARAP1, GADD45B, UNC5A, GPX3, BBS4, RNF31, ZDHHC23, ARHGAP28, HVCN1, DLGAP4, MARCKSL1, RIPK3, PDZD8, CHST11, PSMF1, ALOX12, FUCA1, NUFIP2, DHX38, KIAA0232, PDE11A, LMNA, PI4KB, BATF2, IRF2, TMEM119, BCL2L1, MMP9, GARRE1, KCTD12, RNF149, XYLT1, P2RY6, PSME1, SEC22C, DDAH2, ZNF655, GRN, ITSN1, CBLN3, CD101, PTMS, BHLHE40, BBC3, PDXK, RUSC1, RIPOR3, CHML, XAF1, DHX8, PERM1, NEK7, BCL2L14, DENND11, PARP9, TASL, ATF3, CCRL2, ZNF282, EVL, PATL2, DEAF1, LY6G6F, MAPRE3, TCIRG1, KLF11, PLXNC1, B4GALNT2, GPR158, NLRC5, ENPP5, CD274, PIK3AP1, HGF, SELE, MYL9, TMEM268, STAT3, MTURN, NAMPT, RNF213, ATRNL1, GNG7, ATXN7, PARP10, NEDD9, IL4I1, AGRN, TGM1, ZNF821, CEMIP2, FCHSD2, OTUD5, GPR18, P2RY13, C1GALT1, GALNT1, LBR, SNAI1, TRANK1, RALBP1, ADSS2, NDEL1, NCF1, ZDHHC2, SLC16A6, WDR35, N4BP1, RAB31, HERC1, ZBTB47, CPNE3, CAVIN3, TP53INP1, STX11, ASCC2, LGALS9, TRIM14, RECQL, APOBEC3A, DPAGT1, IFIT3, TLCD3A, PDP1, ATP9A, MOB3C, TULP3, FITM1, HOOK3, DSEL, GRAP2, EHD4, PTPRR, MCU, CHAF1B, XRN2, STOML1, RASSF2, G6PC3, TBC1D10B, EFCAB14, CD300LF, PDCD1LG2, YOD1, CA4, RANBP6, MYOF, KCNK13, FES, ZNF557, RIGI, ADRB3, EIF2AK2, HSPB6, TTF2, TST, MARCKS, SLFN14, TAL1, ABCD1, SLC27A2, LYN, CTBP2, SLC38A5, CMTR2, SIGLEC1, MFF, GEMIN6, LACC1, FAF2, SLC5A3, INTU, GNG11, CHMP4A, TBCC, KLF13, PKNOX1, AQP9, FSTL4, FBXW4, IL22RA2, DTX3L, FBXO30, ATP1B1, TSPAN2, SNX18, BPGM, IDO1, CEBPZOS, IFIH1, OPTN, ISG15, TRIM56, FOXN2, NHSL2, HK3, PDE6A, SHC1, TAP1, ZNF710, RNASEL, FGD3, UCHL1, TENT4B, ZBTB18, TJP2, PSD4, NOS2, SPATS2, CHSY1, NLK, SDC3, OGT, SMPDL3A, GTPBP1, SYT17, NLRP12, PDK4, MILR1, NYNRIN, HYCC1, ZBTB34, TMEM116, ZFYVE26, CD63, RNF19B, FUS, MUTYH, RASL11A, VMP1, SDS, SUPT5H, ALPK1, TMEM140, TSKU, CAT, KSR2, CPD, IRF7, ZCCHC2, LGALSL, CARD6, TCTN1, TMX3, RBM43, CMTR1, TACSTD2, PHF21B, IRF1, KCND1, ADAR, RICTOR, SERPINB7, DCK, SERINC2, IL1R1, TLR7, RHOBTB1, EMC9, MORC3, INAFM2, GTPBP2, SLC26A2, DNAJC25, PKN2, DERL1, ARHGAP26, TRAFD1, ATXN3, PADI4, AQP1, PHOSPHO1, TENT4A, PRKD2, DTNB, SP110, TINF2, PAPSS2, STAT2, ATP2A1, CYSTM1, TNFAIP3, CACUL1, TIMD4, LZTS1, MARCHF2, ACTR2, EWSR1, RBCK1, RTP4, SIPA1L2, AGPAT5, GTF2B, SLCO3A1, RASGEF1B, FOXS1, PNPT1, FBXL5, PIM3, VCPIP1, TOPORS, STRIP2, PLA2G7, AP1M2, CHD1, USP25, ZNF398, SEMA4D, PPP1R15B, PLIN2, IFNAR1, STRIP1, PMAIP1, ANKRD22, TGFB1I1, N4BP2L2, CTXN3, TMED8, HLX, IFI35, SLC4A4, ERAP2, CXCL10, STK26, TCOF1, CSDE1, SLC22A4, MX2, PARVB, DRAM1, SYTL3, WARS1, GNAT2, NFKBIE, CD46, VASH1, AXL, SERPING1, LEPR, IL15RA, CHMP5, DCAF11, PTGR3, SPATS2L, ADCY4, CASP3, ISG20, CLCN4, ZNF114, UBE2L6, IFIT2, ME1, TUBB1, IRF3, KLHL9, MX1, CDC50A, PEBP4, OGFR, TMEM229B, NINJ1, RNF139, SERTAD1, B3GNT6, KIAA0930, IFI44L, DNAJB2, TMCC2, TIFA, ZNF628, IFIT5, ATP1B3, CGAS, IRF8, EHD3, SERPINA1, APOBEC3B, SH3D19, PTK2B, PTPRJ, FOS, LARGE2, SH3PXD2B, MPDZ, IPO4, EDEM3, PSMB8, RRBP1, UBAP1, TRIM25, TIMP2, AGO4, RNF114, SLC46A2, DPP3, MCL1, TPM1, PLEKHG3, HIPK3, IFI6, FRAT2, UNC93B1, SF3A1, STAG2, APLP2, RERE, CFAP410, BID, APOBR, AZI2, MGST2, XPO6, LITAF, UBE4A, AP1G1, ZFYVE28, PHF10, DBF4B, RBPMS2, HES4, CIB3, SPDEF, TNFAIP6, ATXN1, TRIM38, DOCK8, P2RY14, MIMS2, ZNFX1, CRACD, UBE2F, PI16, KHNYN, EPSTI1, GRIPAP1, GPR27, SYNPO2, MLKL, TIMELESS, TMEM165, MOV10, CASP7, SH3BGRL2, PGS1, ATP6V0A2, RIN2, YIPF4, F11R, FAM76A, ELN, SLC25A38, TBXAS1, RIMS1, LIF, CLYBL, DHX58, PDE3A, GALNT6, VWA5A, CD44, CRYBA1, GXYLT2, PXK, SMOX, HSH2D, SUSD1, MXRA7, LMTK1, HCLS1, SLC14A1, TFE3, PLAU, STRN, MPP1, IFI44, SIDT2, ESPL1, FCRL1, WDR26, VAV3, CAPNS1, GABPA, TLR4, PAPSS1, RELB, RAB8A, RHBDF2, EVI2B, TNFSF10, KLF7, SLC22A23, ITPRIPL2, SULT6B1, TRIM21, SMTNL1, TOR3A, SLC6A9, SAMD4A, ZBP1, LIPM, LY6E, PREPL, MPIG6B, ADAM10, TWNK, INKA1, DAPK2, MAD2L2, CNKSR3, ALDH1A1, STAT1, UBA7, SHFL, CCDC167, OSMR, CSF1, FKBP5, ABHD3, PARP12, ZNF132, LY6G6C, PLEKHA4, TLE4, IRF9, CCDC9, PML, ENTPD7, CMPK2, NUCB2, C2, DMXL2, GLIPR1
Column: 12864_2025_11956_MOESM1_ESM.xlsx-Calves_day_2-List_of_upregulated_and_downregulated_differentially_expressed_genes_in_elk_calves_2_5_and_14_days_after_SARS-CoV-2_challenge

Genes (833): HERC5, PIKFYVE, UPF3A, FOXN2, TJP2, CLN3, IPMK, NRP2, NCAPH, CHAMP1, PRDM2, CD274, SOWAHD, MLST8, RASA4B, MYBL1, EFCAB8, LMBR1, IDUA, KIF1C, LYST, ZBTB18, PLEKHJ1, TUBGCP6, NFYA, RIPK3, HDAC5, ZBTB43, RAB23, EPC1, IFFO1, RBCK1, EPHX3, ZBTB44, ATP13A1, GLS, EME2, HDAC7, LENG8, TRABD, ACP2, SLK, MED23, G6PC3, TP53INP1, TRMT61A, ABI2, RIN3, RAB11FIP2, PKN2, FGR, ISG15, MID1IP1, SKI, HSD3B7, ALDH9A1, LGALSL, POLG, APOBEC3B, SLC39A7, RAB7B, KLHL17, PEX16, ZCCHC3, KBTBD3, TSPAN4, CLK4, PPAT, UBIAD1, LRRC57, APOBR, AMDHD2, PMPCA, ARAP1, GALNT1, CHORDC1, NEURL4, PLEKHG3, ZNF862, HEG1, PIK3R1, HIP1R, NUCB2, HELQ, FUS, HLX, ARID5A, HCK, OCEL1, UCP2, ERAL1, CACUL1, NOCT, ARHGAP21, ZFX, PDCD7, ATP13A2, SPATA13, TFE3, NUFIP2, NAPA, TMEM33, PML, LGALS9, MYSM1, PSEN2, CYTH4, MSL2, ZNF821, CELF1, ERRFI1, DBT, CDK10, ERBIN, PFKFB4, KMT2A, CLYBL, SSR1, KIF22, SPDYA, TGFB1I1, NCOA3, PLEK, GNE, IRF5, CBLN3, TNPO1, ZBP1, NR1H3, RIPOR3, TLN2, PLEKHA4, ITGA2B, SPOCK2, CTC1, VPS9D1, EHD3, RBM3, SECISBP2L, FDXR, SPTY2D1, RECQL4, SNAPC2, DDAH2, PIK3C2A, RNF111, CARD9, STK26, GRN, TAF1, NFATC2, SRL, ACBD3, FMNL1, DSEL, EIF5, TAF4B, IKBKE, HPS1, SLC12A9, SLC37A3, IL4I1, INO80D, CENPB, PCMTD2, TAOK1, ASH1L, EWSR1, KBTBD8, FANCE, SPHK2, ADD3, IFI6, SLC26A2, NCKAP5L, GNG11, SPSB3, DUSP2, CNST, DIPK2A, SLC49A3, FES, PREB, ZC3H12A, UGCG, SPSB2, WDR83, WDR43, CXCR3, CDC42EP3, NUDT17, FOXP3, UBE4A, MAPK8, ALPK1, CSNK1A1, BTBD7, MTMR12, MIB1, KCTD18, ABHD12, NARF, CMTR1, STRN, SLC52A2, DZIP3, CTSB, TMED10, HDAC11, ETS1, OSBPL7, RFX7, AMN1, IFIT2, VASH1, ALG12, RASSF4, PEG3, BCKDK, INTS2, GORASP1, MTX1, ZCCHC2, ACADS, ZNF827, STAT6, ZNF24, INF2, OXSM, ARL6IP1, ZNF236, ARB2A, GEMIN6, EVI2B, HMG20B, ENOX2, HLF, AKT1S1, TELO2, HSPB6, GALK1, ENGASE, ZBTB41, SBNO1, COMTD1, RPRD1B, MAP1S, APH1B, SPSB1, IL17RA, EPDR1, HK3, IFI44, GSDMD, H1-6, TACC3, IFI35, MAPRE3, ACADVL, CMPK2, BRMS1, PPIL4, PTPN23, EML3, THTPA, ABHD8, GNB2, DYNC1LI2, PRICKLE3, LEMD3, HPS4, KHNYN, RUSC1, AFF3, CRTC2, SH3BGRL2, BTN3A3, PDS5B, ITPR2, PDZD8, OPTN, CRY2, PACS1, ASAP3, AHR, FRYL, HES4, GNA15, GPR18, GPX3, TSC22D2, LZTR1, ZNF414, CNDP2, ALAS1, LMBR1L, ASRGL1, RNF213, DNAH17, TECPR1, DPAGT1, SCARF1, HAUS4, NUAK2, CC2D1A, FGD2, CDK6, NEK1, SH3GLB2, OGFR, ADSS2, CPEB4, AKR1A1, PLCL1, AGRN, PIAS3, PARP10, MYNN, MBOAT7, DENND1B, ISG20, SLC35H1, SEC22B, IRF9, RAB27A, FZD3, IKZF2, NAT9, SDS, ADHFE1, GAN, UNG, TCTA, ARSA, TBC1D10A, ABCD1, LRP10, HABP4, PLAGL1, KMT2C, MINK1, USP53, BLOC1S5, PIP4P1, MVD, SENP1, SPIRE2, EDEM3, TSKU, NDRG2, MSRB1, LMF2, ZNF282, CRK, TASOR2, C2CD2L, ATAD2B, SLC5A3, RTEL1, HYCC1, GMPPA, SESN3, STAT2, TRAFD1, SNTA1, GRAP2, PPM1M, PPM1A, NELFB, IRF8, XKR8, ALG11, RPS6KL1, TANK, FHIP2B, PLEKHO2, NINJ1, BRF1, GALNS, RC3H1, GTPBP2, ADAM10, CEP350, LMNA, CAVIN3, STAM, USHBP1, AGO2, FOS, PCSK7, BIRC6, PPM1N, ORC2, SHMT2, FAM120C, MAP3K6, LYL1, RBM27, SIRT6, CHKB, CCDC28B, CTSO, ZNF768, ZFPL1, BID, CTXN3, TNRC6B, UHMK1, UBA7, PLCB3, KLF7, THBS1, PDPK1, SARS2, CDC42, YTHDF3, IL2RA, SMAD3, ZMIZ2, CDC42EP4, TPI1, RBM39, ARHGEF10L, GPR108, ARHGAP22, PID1, ENPP4, RALGAPB, LRRC45, PPP1R37, PGGHG, SLC46A2, STARD8, SPATS2L, KIF3B, FBXL5, TASL, THAP1, SLC39A9, EXOC7, ARL6IP4, CCNT1, TLNRD1, TBC1D2, TWNK, CCND2, FASTK, ACHE, BAX, PLIN2, PKM, IFFO2, SEMA4F, RPS6KA1, ERLIN1, CLCN7, CTNS, ADAR, SLC2A6, NDRG1, RALBP1, NUP85, ITGA1, UBE2L6, GSK3B, IL3RA, EPSTI1, CLCN2, FAM234A, SLC12A2, MCEMP1, CFAP410, LAP3, AQP9, MZF1, RRBP1, ZSWIM6, CD46, SENP7, MEGF8, ZNF784, HP1BP3, SPI1, TNFAIP2, LRRC8C, ACAA1, F11R, COG4, SENP6, CA8, KATNAL1, BPGM, AGO3, ENSA, PDLIM7, NHLRC2, ZNF507, FOXO1, GNA13, NAV1, ZNF451, ADA, CEP162, DTX3L, RNF31, IRF1, ADAMTS2, CPNE3, BRAT1, TOB2, TAL1, YIF1A, LAG3, FBXW4, GGCT, LIMK2, DGKQ, IRF7, E2F2, MAST2, NLRC5, BPNT2, SUPT5H, SLC23A2, NFKBID, TCIRG1, INPPL1, KIT, CAPN15, SMG9, DNAJA4, EMILIN2, MGA, GALM, BATF2, RSBN1, PWWP2A, IPO9, ZNF655, MAN2C1, SHFL, PSMD8, CHPF2, ZNF605, USPL1, CHML, ANKRD44, PDE4D, GBA1, BCKDHA, PGM2L1, MX2, TRIM21, SLC2A8, PVRIG, SARAF, SNX33, SHKBP1, MEGF11, STIL, PURB, SIDT2, SH3BP2, ZBTB34, XPNPEP2, ATG2A, ATOX1, SCPEP1, MRPL43, LPIN3, PHF21B, XAF1, FTL, UMAD1, BCL3, SLFN14, TMEM86A, SMPD1, CEBPZOS, CBLB, EIF4G2, FBF1, ADCK5, SLC7A7, BACH2, LRP1, TMEM179B, LXN, SCYL1, G0S2, ALDH1A1, TMEM245, GPR137, ZBTB6, RAB44, ROGDI, NDOR1, ACSL3, RGS19, UBN2, ACBD4, LRIF1, DCAF11, PCIF1, MXRA7, GAB2, SIRT1, TDRD7, ABCA3, ILK, RSAD2, MCOLN1, SLC48A1, MICALL1, KLHL15, TARS2, MTURN, ARMH3, PPOX, PLD3, NCF1, NUDT18, NEIL1, SLC4A2, ARHGAP4, GMPR2, EML2, AOAH, CTSZ, TMEM214, NFKB2, WDR47, ZZZ3, BCL2L1, MPIG6B, TRA2A, STOML1, PLA2G7, TRANK1, CASP1, LRRC14, DNASE1L1, LLGL1, DYRK1A, LPCAT3, MAFG, BBC3, TOE1, IER2, ZNFX1, NTMT1, GFPT1, MOV10, TRAF5, TOB1, DERL1, RNF114, CREB1, EIF4EBP1, PARP12, CDC73, GIT1, BAHCC1, ARL4C, ABHD4, ZBTB11, SAR1A, MRPS18B, TMEM106A, NFE2, TST, CCDC66, MSANTD4, P2RY6, SLC12A7, PIGV, PRKRIP1, TEP1, ZNF598, PCNX4, DICER1, MARCHF2, GADD45B, TTLL1, AMPD2, PRKCE, IL12RB1, MEFV, SCAND1, ABI3, NAGA, PLD4, LYSMD3, SLC37A2, SLC6A9, FCGRT, NRGN, SFPQ, NUBP1, EPC2, TMX3, PGAP2, NPRL3, CXCR4, TBC1D10B, SPATA32, LBR, TTF2, RIOK1, IRAK1, ZBTB20, ARRB2, WDR44, DDX17, NCAPH2, STARD4, CBY1, CLK1, DTNB, PHOSPHO1, PCF11, SEPTIN5, HEXD, SERINC2, IFI44L, BLTP1, ATP2A2, TBC1D17, PRPF38B, CSNK1G1, PALS1, PARP9, FBXW5, FGD3, CCRL2, ZNF133, TUT1, GIPC1, DCUN1D2, NR2F6, HMCES, PPM1B, UNC93B1, CNNM4, RNF123, ETV3, AP1G2, SASH3, NAGLU, TBL3, CCDC88B, SLC25A20, MPP1, GOPC, CPSF1, PDP2, MARCHF6, HMGCL, DDX18, OAZ2, RELB, MMP14, HSH2D, UBXN2B, PPP1R12A, CAB39, RAB8A, UBR1, PREPL, KIF5B, ATPSCKMT, STAT1, KPTN, DCBLD2, CLINT1, XAB2, WDR24, TMOD3, MX1, RSL1D1, HERC6, MTMR14, PAPOLA, IER5L, SMG1, CSPP1, GGA1, MSI2, DCUN1D3, FOXS1, MAN1A2, EIF4A2, SPHK1, TMEM140, CEP85L, GALNT6, YIPF4, VAC14, FKBP6, RRN3, LATS1, CCDC117, POLL, VAV1, CNPPD1, SPATS2, MTMR9, SREK1, DHX58, RHBDD3, MYL9, KRI1, GPR84, MAPKAPK3, DCP2, LTBR, BRWD1, RNF2, TAP2, PAN2, PAG1, ADAP1, KCNN4, OSBPL2, KLC4, POLD2, TNS3, SRFBP1, FERMT3, DNAJC25, PTGIR, ABTB1, HOMEZ
Column: 12864_2025_11956_MOESM1_ESM.xlsx-Calves_day_5-List_of_upregulated_and_downregulated_differentially_expressed_genes_in_elk_calves_2_5_and_14_days_after_SARS-CoV-2_challenge

Genes (2399): GCHFR, EMILIN1, CRTC2, AKIRIN1, CCDC82, MORF4L2, RNF150, NANS, NDUFS7, EAF2, UBQLN1, MCM10, SLC30A7, RPS26, NOL9, TMEM250, MAD2L1, TEX261, SF3B5, SLC39A14, PBRM1, RABEP1, PARD6B, MRPL36, SLC10A7, ACVR1C, SETBP1, HSPA13, PTGS1, WARS1, LIN7C, CSF1, ARSA, TMEM222, CLDN4, ACSS1, AGRN, MPG, NCAPG, CBLB, MOB3A, PTBP2, ITK, CUTA, GOLM1, MAPKAPK3, UBE3A, WDR76, POLR2F, CIB1, NINJ1, FLVCR1, SP140, SUCO, SFMBT2, STX11, PYM1, MMUT, HYI, DNAJB9, TM7SF3, TMEM120A, BLOC1S1, RUFY4, PDIK1L, ABHD12, LEF1, CHEK2, APLP2, KCNIP3, KATNAL1, HIP1R, NCOA4, ESCO2, TST, RAC2, RRM1, PGLYRP2, THEMIS, STAMBPL1, ZNHIT1, SEC24B, ANKIB1, IGFBP6, OLIG1, CEP295, INO80C, PIK3R4, BIRC6, ATOX1, CEP350, CCNT1, RPS19BP1, DCAF13, ZNF282, OCEL1, ZDHHC24, STIL, PDAP1, GPATCH8, SACS, RAD18, PALS1, ZBTB2, DEDD2, TALDO1, HERC3, UNC93B1, ABCC4, SELPLG, IDE, FXYD1, HSPB1, PARP10, NUP50, PDS5B, EPSTI1, SNX4, NDUFA8, KCNJ2, TNKS, WEE1, TNPO1, LMO4, KLHDC1, RIN3, QRSL1, UBE2V1, QARS1, SNRPG, PRDX5, TMEM263, PQBP1, SLC4A8, MCM6, VRK3, SPATS2L, RPLP1, BAG5, NFAM1, SLC16A3, HSPB6, NKD2, ICAM1, EXOSC6, SIRT1, ARL4A, SHISA5, PIK3C3, LTN1, MMP19, COMMD5, ZGRF1, HSD3B7, COPS9, TRAPPC8, PRKD1, VPS54, SIPA1L2, METTL26, MTMR14, QTRT2, AK8, ANGEL2, GORAB, TAGLN, CCNT2, CTDSP1, CARNMT1, TMUB2, CAMK2D, HSPD1, ZCCHC10, GPX1, UBALD1, WDR43, ZNF821, CARD19, IFIT3, WDR44, IPO7, PABIR2, ZCWPW1, IRF3, LPIN1, MACF1, PRPF38A, POLE2, ABCB10, NEDD8, FSTL4, DPP4, RAB30, ACAA1, POGLUT1, ARPC4, OSBPL11, ADSS2, CEP135, CD80, ALDH5A1, SNAI3, STT3B, SNRPD2, OTUB1, FBXW5, NBDY, CFAP410, MPV17L2, TPI1, PLEKHO2, PI4K2B, DGKE, STAT4, GHDC, VPS51, PGGHG, MX1, CCM2, PCSK7, B9D2, CASP1, XPNPEP3, ZNF628, ZNF26, CCAR1, DCXR, DTX3L, SLC2A13, SPDL1, TXN2, RAD54B, GPRASP3, HOMER3, DOP1A, CXCL10, ABLIM1, HTATSF1, BCKDHA, C1QB, CCNB3, RAD1, ARHGAP28, SMIM29, TASL, ZNF205, CHID1, OXA1L, RGS19, CEP76, DENND5B, ABHD4, SOCS5, ATP6V1A, STK39, ATP10D, GLMN, GART, INPP5F, USP8, ROGDI, HNRNPA3, MVD, ZMYM4, SSU72, SOWAHD, MRPL28, CPLANE1, SYNGR2, CREB3L4, ABCD1, MARVELD1, SPI1, SFT2D2, OMA1, DNAJC9, TMEM141, GEMIN5, PLEKHA1, SSNA1, LRRC58, SAXO6, ZBED8, KCNK12, OXR1, S100A4, GTF3C3, DNAJC4, ACVR2A, TMEM223, PRMT9, INPP4B, SLC43A3, LAPTM5, PMS1, ZNF567, HSD17B11, CAMKK1, AMFR, STK40, USP24, TIMD4, MGAT1, GUCY1B1, ARHGAP11A, INKA1, DTNBP1, CPAP, SLC7A1, ATP5MC2, CLIC1, IL17RC, AHCY, MYL6B, SATB1, TXNL4B, SLC25A40, IER5L, CIP2A, DHH, KICS2, GTF2H3, PDS5A, PPP6R3, MED19, TTC21B, LY86, LRCH4, VIRMA, ALG6, SMC5, ARNT2, CBFA2T2, SETD2, TKT, PICK1, TBC1D10B, GNE, SPTBN1, ZNF451, MALT1, LILRA5, TUT4, DRAP1, ESCO1, JMJD8, PPDPF, MLYCD, ZMYM1, CNPPD1, BARD1, GEMIN6, TREML1, DAD1, EHD4, LRIG2, ANKRD28, MTO1, TUBB6, ZNF250, CASP8AP2, SRR, ASRGL1, TMEM245, ZNF664, TNIK, MAGEE2, TBCK, FAM217B, DDX42, SEMA4A, GMFG, ANAPC15, TSKU, HCK, TSHZ1, DPP8, ZBTB38, CHMP1A, PPP1CA, UCK1, GALNT7, POGZ, DARS2, JAGN1, USP14, RPL18A, TERF1, TMEM40, RNF114, MTCL2, CASD1, DPM2, PDLIM7, RAPGEF6, PLBD2, USP9X, RPS6KB1, RPL23A, NRL, BCL3, P2RY11, ARRDC1, ZNF606, SUPT20H, SPATA13, R3HCC1, UHMK1, IFNGR2, RXFP4, ZNF507, FAM3A, KCTD3, USP53, SSTR3, ZDHHC23, SERINC2, MCEMP1, PSMD12, GPATCH3, EIF2AK3, CENPC, BID, CUL2, USP38, RAB4B, BRCA1, ARPC1B, EIF2AK2, TM9SF3, KXD1, TIPE2, SEL1L, CSE1L, CSNK1G3, TDRD7, DHX58, TRAF5, GPR108, RC3H2, XAF1, HIGD2A, MSH2, SNAPC2, AP1S1, GABPB1, GUF1, NPHP3, BIN3, RPS28, AQR, MIGA1, WIPI2, LGALS9, ZBED1, PARP12, ABRAXAS1, CBLN3, HNRNPH1, UBA5, SCCPDH, IL6ST, JPT1, PRKAB2, NGRN, ARAF, SLC5A3, APPL1, CD151, DDI2, ALDOC, PPP4C, IFT80, MDH2, SCFD1, MED11, CCP110, INTS13, IGSF8, G6PD, NFKBIL1, ARMC7, COPZ1, DRC10, SNTA1, IFI35, SELENOI, TAOK1, HDAC5, COMMD9, PGAP1, ITPK1, RFWD3, HLF, STAM, MOSPD3, ZNF771, MRPL38, NUDCD1, ACADM, ATRX, RHBDF2, MRPL52, TP53I11, RNPEPL1, ZNF157, PDCD10, DAPK2, TRAPPC13, IFITM5, GFUS, TMEM63A, PCM1, APOBEC3A, ISYNA1, GSDMD, NUP153, DCUN1D4, SKA3, SMARCA5, SLC25A45, APH1A, SLC35E4, NDUFS3, PCIF1, CPNE3, KRAS, WDR75, TUBE1, ORC5, SLC12A2, MTRR, TNKS2, USP1, DDIAS, ASPSCR1, RORA, TRIM37, PIN1, LANCL1, MGAT4A, ZNF420, LIN54, ORC4, ZNF445, ZNF569, AKT3, TMEM147, SERPING1, TFRC, HCFC2, SSR4, PFAS, TREM1, TTYH2, IARS1, UBTD1, CAPRIN1, RHOT1, ATG101, CD74, CTCF, KCTD6, SLC41A2, HK3, DENND6A, ABTB1, EDF1, CD101, GLS, POLA1, MXD4, ROM1, VPS41, ZNF638, EXOC6, ZNFX1, EFCAB8, SYN1, NDUFB1, ITPKC, GPKOW, SNX21, TMEM170A, KNL1, ZBTB10, TEX264, PYCR3, CAAP1, SMG1, DNAJC3, RNF19A, IREB2, ZMYND11, MRTO4, MPP1, MTMR6, DIPK1A, TP53RK, ERI2, GNAZ, RIMBP2, MYO5C, IRF4, MEFV, CCT6A, AIF1L, ZNF512, WASHC1, KIF18A, DYNLRB1, ATP8B2, SESN2, SUZ12, USO1, NDC1, STAG1, NUP58, JDP2, CREB3L3, GNPNAT1, EFR3A, MAD2L2, MRPL14, SMTNL1, SLC35H1, SLC25A1, TCAF1, SPCS3, MRPL24, MED29, ZMYM2, GEMIN8, BEND7, TGM1, TMEM39A, SLC25A29, NFKB2, SLC27A1, HERC4, EIF1AD, CRY2, SDS, CEP192, RAD50, SLC12A7, ATP11B, C1QA, RALGAPA1, HCST, LYSMD3, TAX1BP1, ETS1, LAP3, COBLL1, SQOR, AURKAIP1, CLCN4, C1QC, TNIP1, GPR155, ZKSCAN7, PPFIA1, PPP1R2, FASTKD3, PLIN3, TRMT10B, MAN2A1, PSMB2, UBA52, SLC2A6, SMIM12, WDR19, XKR8, INTS2, POLDIP2, CEP70, NDUFA12, TASOR2, UBN2, PTK6, RBM26, CD274, LMF1, RPS6KC1, RAPGEF2, CHAMP1, COMTD1, SLC25A19, PPEF1, DENND4C, ZYX, ARHGAP26, BHLHE40, SPTBN2, ATAD5, RASGRP1, TENT4B, TTLL11, PPFIBP1, OXCT1, CEBPZ, PARD3B, RAB10, PMM1, SPATS2, G2E3, PAG1, LRRC28, GAPDH, MIS18BP1, ZNF367, GPR84, ASPM, ARMCX1, CCNC, RIOK3, YME1L1, APC, GCNT4, FANCL, DTD1, SH2B2, RRN3, CNST, NDUFB7, SLC26A2, KIF23, ELOB, PATJ, ACSL4, STRN, PPWD1, ARPC1A, ALG3, METRNL, ENG, ATP5PD, BAX, BRF2, GTF2H1, MIF4GD, COIL, SH3BP2, SMC2, NABP2, PPP4R3B, SERPINB7, AP2M1, ZDHHC20, SELENOM, RNF19B, TUBGCP3, SLC9A6, DNAJB14, EDEM3, KDM6A, MISP3, PHKA1, UBL3, SCAF11, CDC27, NIPAL1, ZBTB43, CAPN7, TRAPPC6A, SOD3, HAL, RNF181, MAGT1, SRI, SMC3, PEMT, RB1, THYN1, PSMB4, EGLN2, H1-5, LAMTOR2, PLEKHA8, BACH2, CAPG, EIF3A, MET, HSH2D, PPIB, BOLA2B, SNX15, RALGPS2, CUL3, RPS13, DHX36, NKRF, WDR83, AVIL, PWWP2A, CKAP5, DLD, TLK1, LMLN, SLC14A1, NR1H3, TRIP11, MOB3C, DENND2A, RBBP8, PML, CRIM1, LCORL, WDR55, SLC25A6, RECQL, GMFB, ZNF132, PRAM1, SF3B1, PBK, ETNK1, DNAJC10, CHMP4A, ATL2, WBP2, HES4, PGAP2, SYN2, TSPYL1, NAA30, CTSZ, TAP1, PCGF6, PHACTR4, SRA1, TAF1A, MRPL54, SEC24A, ZNF318, BAD, STAT2, DIDO1, SLCO3A1, CTSH, POFUT4, ATP6V0C, ZKSCAN2, DUSP2, ADORA2A, PLAC8L1, CARMIL1, NEK1, DLGAP5, EGR3, MAPK6, EIF5A2, DDIT3, NDUFS8, KTN1, TMEM258, RBAK, RELB, NAA16, DYNLT3, ROMO1, PIKFYVE, C2, ATP5F1D, N4BP2, AIF1, ARFGEF2, MARCHF6, RANBP6, CMPK2, CDC23, MANF, IL27, CCDC186, FDX2, PSMA5, PAWR, FUOM, TMED3, LRP6, SLC12A3, CHIC1, MGA, PIGL, VASH1, OBI1, KLHL6, ECI1, MAP7, FCAR, GTPBP2, PRR3, ZNRF1, ZNHIT6, KHDRBS1, EBI3, NR1D2, ZNF280C, ILK, ZNF770, EED, TRIM21, CCN2, ELP4, BTAF1, CORO1A, ALS2, SRGN, CTNNB1, WDR36, AUP1, STAG2, PSMB10, HCAR2, PNPLA2, FAM111B, DYNLL1, TUBGCP5, CMC2, ZNF580, RFX7, ATF4, UBB, ELMOD2, AASDH, SMARCAD1, NUDT8, GRIPAP1, INPP5K, ZDHHC12, ZHX1, CCRL2, CORO1B, RTP4, PDLIM1, MGST3, TMBIM1, NDUFB10, FECH, RBM41, FAM174C, NFATC2, PSMB3, ITPR1, PGS1, PLEKHM2, ADGRG6, COQ4, SYCE1, OPA1, ERBIN, TAF4B, ZNF300, ALOXE3, UBL7, EIF4A2, COPS6, ZNF140, SEMA4G, SPHK2, TTC39B, HMG20B, MTF2, UTRN, DNASE1L1, GIPC1, TMEM119, SLC7A2, EHD3, CD177, CMTM7, VAMP8, RAB6A, SCRN1, CKAP2, SNF8, ACVRL1, PSD3, KATNBL1, APOBR, SUN1, STXBP2, CD69, BPTF, MTERF1, RPL36AL, XPOT, AQP9, SLC9A7, IFI44, FCER1G, NCOA3, CACNA1A, HERC6, COMMD1, TADA3, ARAP2, HERC5, FKBP1A, UBR5, LARP4B, BRWD1, RHOC, AEBP2, RPS3, DOK2, MRPL43, PAPOLA, BBS7, USF1, YTHDC2, ADA2, ALDH3A1, GNA13, HSDL1, FRMPD4, ZNF711, PSMB8, CD164L2, GRAMD1A, CD164, DHRS3, USHBP1, S100A9, CNOT7, IRF5, TOP2B, TRABD, NIPSNAP2, ARMC1, RAB5C, SPICE1, PKN1, TAP2, RGP1, SDHB, GFM2, MAFB, PNRC2, CARD9, SRFBP1, LRRCC1, AKAP11, FAM131A, VRK1, B4GALT6, BCOR, PI4KB, HEXA, TOR4A, ATAD2, SENP5, JMJD1C, FEM1B, SLC66A2, MYEF2, ZNF789, TRMT1L, ABCA3, IFIT2, HYPK, RASSF4, NKIRAS2, TRMT5, CYTH2, BBLN, POLR2J, FGD2, GOLGA3, PFDN6, PRPF40A, GTF3C4, ENO3, NNT, BUB1B, NDRG1, PSMB9, AFG2A, CHCHD5, PLEKHM1, RNF185, BBS10, SLC39A13, ZFTRAF1, ZNF189, GABPB2, SLC25A30, DNASE2, CCDC69, PLIN2, SACM1L, KCND1, RPL21, MKNK1, U2AF1L4, DMXL1, NBN, NCF1, RNF213, ZBP1, TMEM128, ZFP14, LATS1, NCBP3, PYGO1, MSH3, GOLGA4, TTYH1, TIMP1, BRI3, SEC63, ZNF397, DCPH1, PAXX, NCBP1, MCRS1, GRPEL2, MMGT1, CAND1, MAGIX, PTPN11, NAXD, COLGALT1, PRKCE, NDUFA3, SCAI, CD79B, IARS2, XBP1, PLEKHA4, TNFAIP6, TRIM59, TMPO, RBL2, RACGAP1, SLC30A5, RPL10, GPAM, TMEM192, ATP5MC1, WDHD1, TFCP2, CANX, TOMM40L, USP7, DCAF11, AZIN1, ELOVL1, ATP2B4, MIS18A, MTREX, PTGS2, CA4, FAM13B, ZNF41, YBEY, OARD1, XCR1, NUP160, GATD1, OTULIN, PPP1R37, CCDC124, MAMDC2, LDLRAD3, SYNGR4, PMEPA1, ITGA4, GIMAP8, NOD1, CHMP2A, ZYG11B, BCAP31, PGLS, ATP5MJ, GNAI2, STX16, SCLT1, ITGA6, NUP133, UBA6, TIGD2, ATM, F11R, VAMP5, GPSM3, DDA1, PLCG1, DDHD2, MAN1A1, SH3RF1, CSRP2, RFC1, CX3CR1, SAMD4A, G3BP2, RPS6KL1, CNPY3, DDHD1, LIMS2, P2RY13, ARHGAP31, VIM, WDR25, CTH, CCND2, VPS25, CENPB, EIF2AK4, UBA2, MARCO, CD37, HAUS5, ZNF660, GPN3, SMDT1, MPHOSPH9, GALNT1, RERE, EXOC8, CALD1, CLYBL, KCTD12, KIF11, COPB1, SUB1, NOL8, ISM1, BMI1, TM9SF1, RAC1, CCDC167, ELN, TBL1XR1, WDR35, EMD, MRPL55, CBFB, RTN2, FAM120C, COMMD7, KIDINS220, HSPA6, RELCH, NUP88, NDUFB11, BCAT1, PSME1, UTP15, SPR, ATP8A1, CLPTM1, IMPG2, DIS3L, CLN3, IL1RN, KAT2A, LRRC66, CMTR1, DEPDC1B, POLQ, ISG20, PDE7A, ST3GAL4, ZWILCH, IDH3A, PAX8, TXLNG, SEC24D, USP33, MTFR2, VPS50, C1S, TAX1BP3, MED23, PPP1R18, CSNK2B, DCTN3, DNA2, DNAJC27, MPP7, EIF4EBP1, SSR2, MUC6, SLF1, SDHC, ZBTB33, PRR5, DPY19L3, TG, NFYB, MICOS13, SLC38A1, MYL9, GRINA, LMNA, DDX20, POLR2L, ZNF568, PLRG1, LAG3, CARD6, ZNF524, RBM12B, SLC25A28, SDF4, RHBDD3, RPL29, NLRC3, ABHD14A, SMIM13, GPBAR1, SLC35B4, TMEM205, G3BP1, KIF20B, TPP2, OLFM4, ATP6V0B, ALDH7A1, TRAFD1, MYD88, TMEM86A, SLC6A9, VAT1, PPP1R9A, NEMP1, NPHP1, S100A11, BLTP3A, UBE2L6, SULT6B1, CFL1, UBXN6, MAGI2, RAMP2, CHST13, CYSTM1, LYN, ETHE1, NRM, UGDH, ISG15, PLOD1, RWDD3, ASCC3, NTN4, FOXJ3, YEATS2, FRYL, IPO11, STARD4, FOSB, TCP11L1, ROCK2, ESYT2, KRIT1, PPP1R11, DNTTIP2, PDLIM5, IRF1, FYTTD1, AKT1, WDR83OS, MARCHF7, ZNF710, DMAC2, USP37, ARHGDIB, CD81, TRIM52, SUGP2, RETREG2, SLC25A53, CEP78, PRPF39, ATP13A3, FES, PAXBP1, ZNF175, FAM171A1, IRF9, RIOK1, UNC119, SMG9, PLAGL1, LMBR1L, ERP29, BAG1, KPNA5, EMP3, CYREN, YJU2, POLR1B, LSP1, ITGA1, MYBL1, GBA1, ORC2, SIRT6, MAP4K5, ABCE1, CEBPD, HIVEP2, SNX11, TMEM140, IL15RA, IFT74, ELP1, SENP7, XYLB, PSENEN, NOL11, MTX1, SGO2, IDO1, SERPINC1, POLR2G, IMPACT, NUS1, HAAO, DDX46, HEG1, SHLD2, LYPLA2, METTL14, MRPS34, ADRB3, GP1BB, TMEM161B, CD226, MINDY4, GHITM, ATP6V0D1, VAMP4, SEMA4D, TAL1, KIFAP3, RAB33B, RIT1, RSAD2, PAQR7, SRPK1, HTD2, ITGB1, IFI6, PTGES3, SEMA7A, BST2, ZNF182, NXT1, RAB43, HELQ, RNASEK, LRMDA, CCT8, DNAJC13, RIC8B, HINT3, MAP3K7, STING1, RASGRP4, PARP9, FCGR2B, COPE, SOCS4, MCM8, SLAMF7, COPS2, IDO2, GNPTAB, DNAJC16, CDC42EP2, ZNF354A, FUT7, PRKD3, TNFAIP2, NICN1, TNFSF12, FBXO6, DRD1, SH3GLB2, IRF7, EHD1, ZFPL1, IP6K1, GUK1, GLUD1, ERICH4, PDGFD, ALMS1, MYO5A, PTRH2, ZNF768, BRD1, RBMX, SIRT3, CLOCK, CRY1, ARHGEF3, CALU, SCNM1, NUSAP1, FAM120A, ENHO, POGLUT3, ZMPSTE24, HOOK1, ADAM15, KLHL28, USP46, TLR3, LIN37, RPS6KA4, TGFB1, HECTD1, PPP2R1B, MRPS24, CLTB, PSMB7, CDV3, NUP43, ARV1, LGALS1, ISCA2, TMOD3, TOGARAM1, CAB39, PEX16, EEF1G, MTLN, TCN2, TFAM, MTCH2, ELP2, SAG, CDIPT, CCT2, TJP2, SRP54, PCOLCE, FAM8A1, ECHDC1, WAPL, C7, PDLIM4, BCL2L14, PCLAF, PITPNB, EIF3F, PTDSS1, DENND1B, ITCH, SERPINE1, COMT, SMIM14, IBA57, UBQLN2, TRIM23, ADAM10, HELLS, RESF1, CDC5L, PEX1, CCDC90B, ZBTB39, SLC25A32, DUSP16, SLC61A1, NAPA, SH3BGRL3, TSPAN32, BLTP3B, ART1, TREML2, HAUS6, ARHGAP21, FTL, HCFC1R1, SLC35A3, SCAMP1, CEP57, EIPR1, LY6E, BATF, LEMD2, PMPCA, IFI30, SCOC, FOXO1, EMC9, IFIT5, MIER3, BCL2, RAB3B, SRBD1, LIF, APOBEC3B, MAST4, HSP90B1, ANAPC4, ABHD11, SET, CRLS1, COL26A1, FAM120B, DSCC1, TPRA1, TBC1D19, POP7, AAR2, GUCD1, ZFC3H1, TEX30, RMDN2, GAS2L3, SMTN, PLP2, G6PC3, AKAP14, DTL, MOV10, SLC25A36, SLC16A7, SBNO1, YOD1, PNPLA8, MTCH1, MFN1, LIMD2, EHHADH, LPGAT1, AHR, TAF5, SFXN1, ECT2, SUPT4H1, GAS2L1, RALBP1, EPN1, POT1, NAA15, ARL2, HERC2, ATE1, MON2, SERTAD1, SBDS, ENGASE, EXOSC4, FANCM, DHRSX, HPS5, SNAI1, CD68, NUDT12, HCLS1, CEP128, MYO9A, GCFC2, LARP1, MED8, ZMAT3, EIF4A1, CAVIN3, ZNF644, ANKRD13C, HMGCS1, RHPN2, EVI2B, PIGA, PUS7L, DOK3, PDE3A, AIG1, UBE2L3, RCC1, RUNX2, ORMDL1, NSL1, RAB38, ZNF518A, PHLDA1, AAMDC, SKIL, CLINT1, FGR, DYNC1I2, CCDC14, SS18, TRANK1, DIS3, TOPBP1, WWP1, CEP120, MRE11, RMI1, SYT17, LAMTOR1, UFSP1, WRN, ELOF1, LTB4R, DCLRE1A, ADAMTS4, LARP4, TMSB10, ABHD16A, RBM43, PCF11, LY6G6F, PLEKHO1, CYTH4, IBTK, RUSC2, PEX13, AGPAT5, AFF3, MX2, ERCC6L2, NAA10, SMC4, RAB33A, IFT56, EIF3K, CMC1, NIBAN3, LIN9, PRPS2, PHKB, LMBR1, DNAAF2, ZBTB1, ZFYVE28, GPR174, AKR1A1, NDUFA13, IFI44L, P2RY6, C2CD5, KHNYN, HBS1L, PRKAG1, SCP2, COASY, S100A5, DEAF1, KBTBD8, SLC30A6, DOCK9, LRCH3, P2RX1, ZNF184, RIF1, LSM2, RPS6KA3, TIMM17A, PHF13, BCLAF1, KLHL14, USP25, MAPRE3, CLEC7A, IFT88, TMEM87B, GADD45G, ARAP1, OGFR, TRIR, TAB3, CSDE1, MARCKSL1, RRAS, ABI2, LTBR, OPTN, PRTG, TMEM208, LRSAM1, MTHFD2, SPIRE1, TEN1, HOMER1, LAMP1, FERMT3, ACHE, TULP4, DHX34, EPS8L2, CLEC3B, SLC7A6, SUCNR1, KBTBD3, TRIM38, KLHL15, KLHL11, USP12, INTS8, UTP6, COMMD4, HECA, SLC2A8, PDCD4, MRPL16, HYAL1, NFKBIE, KDM4C, CACUL1, CD200R1, ECM1, DPM3, PPAT, MYOM1, NAE1, ZNF280D, SPG11, BRMS1, CNR2, KIAA0753, TMEM106B, ALDH6A1, VPS13A, SP110, DDX50, ELK4, KRTCAP2, RBPMS, SEPTIN7, RFX3, CARF, TMEM238, KIF15, DHX9, SLC38A2, TSPAN14, PPIP5K2, PTPN4, PROCA1, TOMM70, RPS15, ARMCX3, SDHAF2, ITPR2, DHX29, HLTF, USP16, BATF2, SIK2, NPTXR, CDHR4, MS4A2, CCDC171, RAB8A, AMDHD2, IFIH1, DZIP3, RNF168, ZBTB42, STAT1, STK26, ZBED5, DDX5, ATP6V1F, ARHGAP12, TLE4, RIOK2, ZZZ3, FAM234A, BPNT1, HOOK3, SLC49A3, ARSG, ZFP82, TSPO, PLPP1, HEATR5A, NFYA, HDAC11, PARN, PLD4, LDAH, RPL28, YPEL3, ETAA1, SLC25A46, HSPA4, ERCC6L, GET3, CC2D2A, DHPS, THEM6, SHCBP1, CLIP4, MSH6, FITM1, CIB3, CLPX, ZNF286A, SCARB1, ARL6IP1, LRBA, NMI, PIGC, PEF1, FBXO5, API5, AP1M2, TRMT61A, NPEPL1, TMEM219, ETF1, DHX15, RNF31, LIPE, APAF1, ING4, ZNF22, KDELR1, AP5S1, PSMB5, IPO8, TFEB, STRN4, TASOR, TGFBR3, TPR, PREB, TAF13, OSBPL8, MAPK3, PURB, SHFL, TAF10, MEGF11, HRAS, RAB1B, CLTC, SLC24A3, RCAN3, CREB3L2, CDC7, DDX10, FANCF, BTBD8, SELENON, LPAR6, SMCHD1, CDHR3, DDAH2, CDK1, RBBP4, DYNLT1, ALCAM, GMPR, FAM32A, HMOX1, MATR3, DNTT, FMNL2, MMP14, TMED5, MRPS11, OPRD1, TOR3A, GP5, SLC35F5, KPNA4, UHRF2, DONSON, PCK2, SERF2, PTK2B, MCOLN2, LAMTOR4, SRSF1, ADAM17, ADCY4, MON1A, RSRC1, CIDEB, CNDP2, CREB1, TRIM25, PRR13, SENP6, ADD3, CUEDC1, DPP3, C1R, FKBP2, RRP1, ZMIZ1, PLXNC1, PRMT2, ASB1, MRPL40, XPO6, NUP155, KNTC1, XPNPEP2, DHX57, NSUN5, FIS1, PNMA1, CUL5, NDUFB9, BCL2L12, MLF2, ANAPC1, FAT4, PHF6, PODN, ATIC, GMCL1, NAA35, KLHL9, MOB2, RPS12, SLC39A1, DARS1, RIGI, HSPB7, NFKBIB, CEPT1, COTL1, FDXR, SNX17, CPPED1, TCF25, DNM1L, YTHDF3, VKORC1, RBCK1, GFER, URM1, PTGER2, TDRD10, E2F8, SLC16A10, USP47, MYDGF, VPS37B, CDK8, BABAM1, GRN, RACK1, NAA25, TAF1B, UFL1, ZFP1, ZBTB41, SYS1, PRIM1, MAP3K1, ITGA2B, SMIM15, ASH1L, PPP1R15A, SLC16A14, PRPSAP1, PPP1CB, DCUN1D1, SESN3, DTX2, ATR, IMPA2, TSPAN17, BZW1, WDR37, ACTG2, STARD10, DOCK10, ABHD1, NT5M, BLOC1S6, MSRB1, PREPL, MYB, TBC1D15, NFKBIA, PTMS, STARD5, LRP3, TSC22D2, UBA7, RHOG, VWF, ZSCAN29, TFAP2C, PERM1, UBE2N, PHF3, FXYD5, XPO7, AFF4, HM13, NAB1, CSTF3, IKZF2, ERGIC3, KIAA2013, HAT1, GTF2I, ATP6V0E1, GXYLT1, SYTL2, TCTA, RASA1, LRP10, E2F7, ZNF24, DLG1, TMEM229B, CDC40, USF2, POLI, RDH10, RUFY2, CEP68, RRAGB, KPNA3, PRKCH, PAQR4, RFXANK, MFSD12, AP4E1, GFPT1, RIPOR3, ASXL2, ABHD8, ZNF385A, EML4, ITM2C, EIF4E, ANAPC11, DPEP1, PDP2, MTMR12, ABCA5, RTF2, SLC36A4, ADAP1, INSR, TRPM7, MTR, FASTKD5, MYNN, TCERG1, DDX21, ZFAND2B, GMPS, THUMPD1, THBS1, UBAP1, GOLT1B, BAK1, LRPPRC, CHCHD10, ZNF146, RUSC1, MVB12A, HMCES, RRM2, PLK4, HEY2, ATP5ME, CAPNS1, MRPL46, TRAPPC5, EPB41L2, MNT, GPALPP1, UTP20, NINJ2, VPS36, LANCL3, SPC25, TRIM56, GALK1, LZTS2, PLEKHG3, CLASP2, SLX1A, POLR2I, EXTL2, NECAP2, DRAM1, HSF2, VPS13C, MBNL1, TFE3, ISOC2, NCF4, ANP32B, CAPN5, AP5B1, CSTB, UBE2F, RTL6, RABAC1, POLR2B, GPRIN3, HPGD, PDE4D, ARID3B, ALDH3B1, QSER1, CCDC47, PTPN13, PRICKLE3, TMEM41B, ABCB9, MRPL58, CD28, SIGLEC1, SLC35F6, CNKSR3, PSMG4, RILPL2, ABHD17A, IFT38, MCRIP1, FGFR1OP2, STYX, LCMT1, IRAK1, NARS2, GPR137, FPGT, TCP11L2, SOCS7, LDLRAD4, ATF3, PSME2, CHST11, TNFRSF1A, IL22RA2, ST6GALNAC4, SMPD1, CEP55, SNAPC3, ATMIN, PRRC1, KIAA0586, RPL36, GNB2, MAP1LC3A, RWDD4, MANBAL, RARS1, NEDD1, MRPS18A, PLXNB3, GPANK1, DIPK2A, SELENOW, PARVG, CAMK4, MGAT4B, JRKL, ARHGEF12, ZNF23, CPSF2, MIS12, SLC35A5, RPLP2, EIF2B2, CIT, CEBPE, RMND5A, FOXS1, LEO1, SAYSD1, ZDHHC3, SELL, RAD21, SPHK1, EXOC5, TAF7, POLD4, CEP152, LRRC40, OSTM1, ZBTB11, ATG2B, CD300LF, TP53I3, PPM1B, CGAS, PPIL4, MACIR, PSMC4, MRPL12, TRAPPC1, GTF2E1, GNA15, CENPF, TTK, AKAP12, CGRRF1, IKBKG, ARID5A, ERCC4, DOCK11, RARG, ALG13, PSPC1, PPP1CC, SPTY2D1, TCIRG1, NFE2, KLHL7, SH3GL1, TREX1, TAF2, YWHAQ, ARID1B, STX8, ZFR, POLR3G, CEBPZOS, RBM42, ARG2, SLC37A2, KMT2A, NRAS, MAP3K11, SLC15A3, B4GALT7, TANC1, RCBTB1, RPL14, MAK16, KCNK13, RFK, FNDC1, HMMR, AASDHPPT, ORMDL2, STOML1, RPL8, ALDOA, SPIRE2, TBC1D2, PSTPIP1, TSR1, PAGR1, SHPRH, GP9, RRP8, USP15, UPP1, SLC66A1, ACOT8, NTAN1, COPS4, PRP4K, TOR2A, ERI1, SKIC3, CHMP4B, ETV6, ZCCHC2, ABHD18, PPP2R5E, RPL18, SERINC1, LY6G6C, ADAR, GADD45B, SIGLEC5, RHAG, DCAF16, HLX, TGFB1I1, CDCA7L, RIPK3, TOM1, PTPN18, UBL5, SNX14, COG3, VPS26A, PRCC, SNX33, MRPS25, RPS14, HSPA5, PRELID1, GALC, TCF12, RIMS1, LMAN1, TNIP2, ANK3, CRNKL1, LYPD8, SLC25A38
Column: 12864_2025_11956_MOESM6_ESM.xlsx-Adults_day_2-List_of_up-_and_downregulated_differentially_expressed_genes_in_adult_elk_2_5_and_14_days_after_SARS-CoV-2_challenge

Paper: PMC12392485 (part 1 of 2)
